Gene lists read by software from the paper's tables and supplementary files (Rummagene). Names were converted to human gene symbols, whatever the organism studied; row order is not kept.

Genes (6): LIF BMP7 IL6 IL1B COMP IL11
Column: ar3293.nxml--Unnamed_0
Caption: the IL-6 and IL-8 concentrations in RA patients (Table 3), in OA samples (Table **4**)  Spearman rank correlation coefficients for OA study populationaIL-1IL-6IL-8IL-11LIFOsteocalcinCOMPOP-1

Paper: PMC3132039
